Paper: PMC8509103
Gene lists read by software from the paper's tables and supplementary files (Rummagene). Names were converted to human gene symbols, whatever the organism studied; row order is not kept.

Column: media-7.xlsx-S6_Table-Unnamed_4; media-5.xlsx-S4_Table-Unnamed_4; media-6.xlsx-S5_Table-Unnamed_4; media-8.xlsx-S7_Table-Unnamed_4
Caption: All ancestry specific PheWAS results are available in supplementary tables (S4 Table, S5 Table, **S6 Table**)
Genes (51): ABO, ANKRD30BL, ATP11A, BCL11A, CCHCR1, CDH8, CIB4, CLEC1A, COL14A1, CRHR1, DLX4, DPP9, ELF5, ESS2, FBRSL1, FOXD2, FOXI3, HLA-DPB1, HLA-DRA, IFNAR2, KANSL1, KAT7, LMNA, LRP1, LZTFL1, ME3, MGAT1, MUC5B, MYO1C, NCF4, NKAIN3, NR1H2, NSF, OAS1, OAS3, PLEKHS1, PTPRT, SBSPON, SEC61G, SFTPD, SLC12A7, SLC22A31, SPEF2, TFAM, THBS3, TMEM14B, TMEM65, TMPRSS2, TRAPPC13, TYK2, UTRN

Column: media-4.xlsx-S3_Table-Unnamed_4
Caption: for a condition by 10%, with complete PheWAS results provided in S2 Table and **S3 Table**
Genes (34): ABO, ANKRD30BL, ATP11A, BCL11A, CCHCR1, CDH8, CIB4, CRHR1, DLX4, DPP9, ELF5, FBRSL1, FOXD2, FOXI3, HLA-DRA, IFNAR2, LMNA, LZTFL1, ME3, MUC5B, MYO1C, NKAIN3, NR1H2, OAS3, PTPRT, SFTPD, SLC22A31, SPEF2, THBS3, TMEM14B, TMEM65, TMPRSS2, TYK2, UTRN

Column: media-3.xlsx-S2_Table-Unnamed_4
Caption: or reduced risk for a condition by 10%, with complete PheWAS results provided in **S2 Table**
Genes (30): ABO, BCL11A, CCHCR1, CLEC1A, COL14A1, DPP9, ELF5, ESS2, FBRSL1, HLA-DPB1, IFNAR2, KANSL1, KAT7, LRP1, LZTFL1, MGAT1, MUC5B, NCF4, NR1H2, NSF, OAS1, PLEKHS1, SBSPON, SEC61G, SLC12A7, SLC22A31, TFAM, THBS3, TRAPPC13, TYK2

Column: media-9.xlsx-S8_Table-Unnamed_2
Caption: findings as the overall meta-analysis with few associations unique to each ancestry. (Fig 3, **S8 Table**)
Genes (10): ABO, CCHCR1, CRHR1, HLA-DPB1, HLA-DRA, KANSL1, LMNA, MUC5B, NSF, TYK2
